Paper: PMC3847747
Source: Rummagene, which extracts columns of genes from supplementary tables. Genes are given as human symbols even where the study used another organism, and not in the table's order.

Column: nutrients-05-04540.nxml--Group_C_Patient_ID
Caption: of gluten-free diet (GFD). Biopsies were scored according to the Modified Marsh classification [11] (**Table 1**)  Biopsy Marsh scores for individual patients. Group A consists of patients with both celiac disease (CD) and type 1 diabetes, so each patient has two scores: untreated and after remission (GFD). Group B patients have CD only, and Group C patients do not have CD (normal biopsies), but may have other diseasesC1C2C3C4C5C6C7C8C9C10
Genes (8): C2, C4A, C9, C7, C6, C12orf57, C3, C5
